Paper: PMC7464937
Gene lists read by software from the paper's tables and supplementary files (Rummagene). Names were converted to human gene symbols, whatever the organism studied; row order is not kept.

Column: etm-20-04-3595.nxml--Unnamed_2
Caption: for high quality. DEGs with different fold change confirm their crucial role in CHD (**Table I**)  Up - and down regulated genes with associated function in CHDGene symbolNR4A2LOC102724428HBEGFCXCL8BCL2A1DDIT4EREGG0S2DUSP2RGS1PTGS2TREM1KLF3SSH2CD83SGK1PDE4DCXCR4NAMPTFOSL2CREBRFCSRNP1DUSP1SOCS3PIK3R1PTPRETSC22D3PTP4A1PHC3PTGDSCD69TNFAIP3TAGAPNABP1JUNBNR4A1ZFP36BTG1C9ORF72MCL1HCAR2 /// HCAR3RLIMJUNZBTB21CYCSFCGR2A /// FCGR2CMAFBC5AR1WIPF1ZFP36L1ACSL1KBTBD2BZW1CNN1OSMZBTB24CLEC7APPM1BDNAJB1IER3NFKBIZCREMGBP2FTH1CXCL2PPIL2OTULINIL1BZFP36L2CHST11RIPK2BCL6FOSCEBPDS100PPMAIP1CYTIPRAB11FIP1RMND5ATRIB1ARL4AVSTM1ANKRD13CH3F3BSSR1ZNF267NSG1PVALBGNLYSIPA1L2DNHD1MXD1EIF4A1CDADC1PLK3SCARNA9LCNOT1NFIL3KCNK7TMEM68FEM1BNRG1PRKAR1AANKHD1PIM3NAP1L5ANKRD44BTBD7VNN3UBR1CDKL3STRA6ARID5BID1HLA-DRB5CISHNUMA1ASPMCEP55HMMRMKI67KLHL35TXNDC9DACT1ZNF2METTL18DLGAP5TYMSPLGLB1 /// PLGLB2BUB1KBTBD6CCR9ID3PSPHTMSB15ACCNB2CDC20POMCZNF691TRIM13CDKN3DTLTM2D2GULP1LOC100507547 /// PRRT1ESCO2RRM2PLGLA /// PLGLB1 /// PLGLB2DCLRE1CZNF780ADDX58CDC37L1RAB3IPDNAJB4ZNF174NEFLZNF680FRMD4BTNFSF14KCTD6SIT1TACSTD2ZNF681CENPBD1INTS7KIF23TTC9CSH3RF3WDR5BTHAP2TNFAIP8L2DEPDC1BUBE2CTMEM60ZNF566EXPH5CDC25AEPB41L4ALIMA1FUBP1ALKBH1CCNB1GRB10EYA3CYS1GPR19KIF1BPMSL3P1RACGAP1FANCFCCR2SAC3D1CENPAGPR18SLC27A2WDHD1PLGLB2CRNKL1KCTD21ZNF202HCCSSOWAHDACKR4SHCBP1BCDIN3DZNF436GNPDA2
Genes (197): ACKR4, ACSL1, ALKBH1, ANKHD1, ANKRD13C, ANKRD44, ARID5B, ARL4A, ASPM, BCDIN3D, BCL2A1, BCL6, BTBD7, BTG1, BUB1, BZW1, C5AR1, CCNB1, CCNB2, CCR2, CCR9, CD69, CD83, CDADC1, CDC20, CDC25A, CDC37L1, CDKL3, CDKN3, CEBPD, CENPA, CEP55, CHST11, CISH, CLEC7A, CNN1, CNOT1, CREBRF, CREM, CRNKL1, CSRNP1, CXCL2, CXCL8, CXCR4, CYCS, CYS1, CYTIP, DACT1, DCLRE1C, DDIT4, DEPDC1B, DLGAP5, DNAJB1, DNAJB4, DNHD1, DTL, DUSP1, DUSP2, EIF4A1, EPB41L4A, EREG, ESCO2, EXPH5, EYA3, FANCF, FEM1B, FOS, FOSL2, FRMD4B, FTH1, FUBP1, G0S2, GBP2, GNLY, GNPDA2, GPR18, GPR19, GRB10, GULP1, H3-3B, HBEGF, HCCS, HLA-DRB5, HMMR, ID1, ID3, IER3, IL1B, INTS7, JUN, JUNB, KBTBD2, KBTBD6, KCNK7, KCTD21, KCTD6, KIF23, KIFBP, KLF3, KLHL35, LIMA1, LOC102724428, MAFB, MCL1, METTL18, MKI67, MXD1, NABP1, NAMPT, NAP1L5, NEFL, NFIL3, NFKBIZ, NR4A1, NR4A2, NRG1, NSG1, NUMA1, OSM, OTULIN, PDE4D, PHC3, PIK3R1, PIM3, PLGLB2, PLK3, PMAIP1, POMC, PPIL2, PPM1B, PRKAR1A, PSPH, PTGDS, PTGS2, PTP4A1, PTPRE, PVALB, RAB11FIP1, RAB3IP, RACGAP1, RGS1, RIGI, RIPK2, RLIM, RMND5A, RRM2, S100P, SAC3D1, SGK1, SH3RF3, SHCBP1, SIPA1L2, SIT1, SLC27A2, SOCS3, SOWAHD, SSH2, SSR1, STRA6, TACSTD2, TAGAP, THAP2, TIPE2, TM2D2, TMEM60, TMEM68, TMSB15A, TNFAIP3, TNFSF14, TREM1, TRIB1, TRIM13, TSC22D3, TTC9C, TXNDC9, TYMS, UBE2C, UBR1, VSTM1, WDHD1, WDR5B, WIPF1, ZBTB21, ZBTB24, ZFP36, ZFP36L1, ZFP36L2, ZNF174, ZNF2, ZNF202, ZNF267, ZNF436, ZNF566, ZNF680, ZNF681, ZNF691, ZNF780A
